Paper: PMC9792365 (part 3 of 3)
Source: Rummagene, which extracts columns of genes from supplementary tables. Genes are given as human symbols even where the study used another organism, and not in the table's order.

Column: mmc3.xlsx-Sheet1-M19
Caption: Supplemental Data S3
Genes (141): AAMP, ABCD2, ACSS3, ADGRG1, AFF4, AFTPH, AKAP11, AMDHD2, AP1G1, AP1M1, APAF1, ARFIP2, ARHGAP25, ARHGEF40, ARMH3, ARSF, ATP8A2, B2M, BIN2, C2CD5, C2orf69, CASP6, CD33, CD74, CDC42BPB, CDKN1C, CHMP7, CIC, COG5, CWC27, CYBA, DAB2, DDT, DIRAS1, DNAAF5, DPP10, DPYD, ECE1, EIF2AK4, EIF4H, ENOSF1, ENPP4, EVI5L, EXOSC5, F13A1, FCGR2A, FIBP, GAR1, GMIP, GNAZ, GOT2, GRHPR, GRK6, HEATR5A, HEPH, HHATL, HLA-A, HLA-DMB, HLA-DPA1, HLA-DRA, HSP90AA1, HSP90AB1, IQCB1, IQSEC1, ITGA7, ITGAX, KRT73, LRIG1, LRRC40, MAGI1, MAGI2, MAN2B1, MAP1LC3A, MINDY2, MOCS2, MPP7, MTMR7, MTMR9, MTX2, MTX3, N4BP1, NAA30, NF1, NOP2, NOS1, NRCAM, NT5DC3, NUP210, OGA, PARVG, PCYOX1, PFDN1, PFDN5, PITPNM3, PLEKHA6, PPFIA3, PTER, RAB34, RAB4B, RAP1GAP2, RAP1GDS1, RFK, RIMBP2, RNH1, RTN4, S1PR1, SEC24D, SERPINB1, SH3BGRL3, SHISA4, SLC1A2, SLC33A1, SLC7A2, SNPH, SOD3, STAB1, SUMF1, SYAP1, SYNRG, SYT6, TANGO2, TAPBPL, TBC1D1, TBC1D10A, TDRD3, TECR, THOC2, TMEM135, TMT1B, TRIM33, TRIM9, TRPM4, UBQLN2, UBQLN4, UPF1, USP19, USP47, USP5, VBP1, VCP, WHRN

Column: mmc3.xlsx-Sheet1-M20
Caption: Supplemental Data S3
Genes (203): AAK1, AASDHPPT, ABCA1, ABCD4, ACACA, ACSBG1, ACYP1, ADAM11, AGTPBP1, ALG8, AP1S2, ARHGEF11, ATAT1, ATG2B, ATG4B, ATP1A2, ATP1A3, ATP1B1, AXL, BRSK2, BTN3A3, C1orf87, CACNG2, CADM4, CBR3, CDC42BPA, CIAPIN1, CLASP1, CMBL, CNBP, COLEC12, COPS2, COPS5, COPS8, CRBN, CSDE1, CSTB, CTSA, CTSL, CYRIA, CYTH1, DDB1, DESI1, DHRSX, DIP2A, DIP2C, DLGAP1, DNAJB2, DNAJC6, DNASE2, DNM3, DNPH1, DPCD, DPYSL2, EIF1B, EIF2B3, EIF4A2, ELOC, EPB41L3, ESYT1, F11R, FAAH, FAF1, GDAP2, GIGYF2, GMFB, GOPC, GPNMB, GRAMD1A, HADH, HBS1L, HDAC8, HECTD1, HECW1, HERC1, HFE, HOMER1, HSPA12A, IGBP1, IKBKB, IL17D, INSR, IQGAP2, IRGQ, ITGB5, JAM2, KANK4, KCNIP3, KCNN3, KCTD10, KCTD12, KIF21A, KIF5A, KPNA5, KSR1, LRPAP1, LRSAM1, LTA4H, MAGI1, MAOB, MAP3K6, MAP7D1, MAPK8, MARK1, MAST1, MKRN1, MTTP, MYD88, NADK2, NAP1L5, NCAN, NCKIPSD, NDRG3, NECTIN1, NFU1, NRBP1, NT5C3A, OLA1, OMG, OSBPL6, PABPC1L2A, PARP9, PDE1A, PDE8A, PFDN2, PGM2L1, PI4KB, PITHD1, PLCB2, PLCG1, PPIP5K2, PPM1A, PPM1B, PPM1E, PPP2R5B, PSAP, PSD3, PSMB2, PSMF1, RAB11B, RAB43, RAC3, RAE1, RAN, RAPGEF2, RASAL2, REPS2, RETREG1, RGS19, RNF25, RUVBL1, RUVBL2, SCP2, SEC63, SHC2, SHROOM2, SLC13A5, SLC27A6, SLC2A1, SNX16, SPECC1L, SPTBN2, STAM, STAMBPL1, SUPV3L1, SYTL4, TAB1, TAGLN3, TBCC, TCP11L1, TFG, TKFC, TMEM231, TMEM245, TMEM43, TPM3, TRIM36, TSLIG3A, TTC1, TUBB, TUBB2A, TUBB3, TUBB4B, UBAP1, UBE2Q1, UBE2V2, UBE3A, UBE4B, UBFD1, UBQLN1, UBR4, UCKL1, UPRT, USP22, USP24, USP35, VCAN, VCPIP1, VPS9D1, VSNL1, WNK2, YRDC, ZZEF1

Column: mmc3.xlsx-Sheet1-M21
Caption: Supplemental Data S3
Genes (1051): AARS2, AATF, ABCG2, ABHD11, ABHD14B, ABHD4, ABLIM2, ACAD9, ACADS, ACADSB, ACADVL, ACAP2, ACBD3, ACOT1, ACOT11, ACP2, ACSL4, ACSM5, ACSS1, ACTR10, ACTR1A, ADA2, ADAM9, ADCK5, ADCY6, ADGRB2, ADGRB3, ADO, AGAP1, AHSA1, AIMP2, AK5, AKR1A1, AKTIP, ALAD, ALDH1A1, ALDH1A2, ALDH1L1, ALDH4A1, ALDH7A1, ALKBH7, AMACR, AMD1, AMFR, ANKFY1, ANKH, ANKHD1, ANKRD16, ANKRD17, ANKRD34A, ANKRD45, ANKRD50, ANKRD52, ANKS1B, ANO10, ANXA7, AP3B1, AP5B1, AP5M1, AP5Z1, APCS, APOC1, APOD, APP, APPL1, AQP4, ARFGEF1, ARFGEF2, ARGLU1, ARHGAP24, ARHGEF10L, ARHGEF17, ARHGEF28, ARHGEF4, ARL3, ARMC6, ARMCX1, ARMCX2, ARPC5, ARSB, ASAP3, ASCC3, ASMTL, ASNS, ASPH, ASPRV1, ASPSCR1, ATG7, ATM, ATP13A3, ATP1B2, ATP5F1D, ATPAF2, ATXN2L, ATXN7L3B, BCCIP, BCO2, BIRC6, BLTP1, BMP2K, BMS1, BNIP1, BNIP2, BNIP3, BOLA2, BPNT2, BRAP, BRINP2, BRINP3, BST1, BST2, BTF3L4, C19orf25, C1GALT1, C1QA, C1QB, C1QC, C4A, C8orf82, CADPS, CADPS2, CALCOCO2, CAMKMT, CAND1, CAPN2, CAPRIN2, CARS1, CBARP, CBLN1, CBR1, CCDC12, CCP110, CD276, CD46, CD99, CDC34, CDH10, CDH2, CDH20, CDH8, CDIPT, CDK14, CELF4, CELF5, CELF6, CEND1, CEP170, CERT1, CFHR1, CFL1, CHCHD1, CHD8, CHGA, CHID1, CHMP2A, CHRNA4, CHRNB2, CISD2, CKAP4, CLDN10, CLDN5, CLEC3B, CLIC2, CLPX, CLSTN3, CLUH, CNOT11, CNOT7, COASY, COBL, COG4, COG6, COPG2, COPZ1, COQ10B, COQ8A, COQ8B, CORO2A, COX14, COXFA4, CPD, CPEB3, CPNE9, CRAT, CREG1, CRP, CRYGS, CSF1R, CSMD1, CSMD2, CSNK1A1, CST3, CTSD, CUEDC2, CUL7, CYP20A1, CYP2S1, CYP51A1, CYP7B1, DAP3, DAPK2, DCAKD, DCX, DDC, DDOST, DDX24, DDX28, DENND4A, DENND6B, DHPS, DHRS1, DHTKD1, DHX30, DIABLO, DICER1, DIPK2A, DLG5, DLGAP3, DMAC2, DMAC2L, DNAJB11, DNAJC10, DNAJC28, DNER, DNM2, DNM3, DNMT1, DNPEP, DPH1, DPP7, DPP8, DPP9, DPY19L3, DRG1, DRG2, DST, DTD2, DUS2, DYNC2H1, DYNC2LI1, DYSF, ECHDC1, ECSIT, EDEM3, EEF1A2, EEF1AKMT4-ECE2, EEF1B2, EEF1D, EEF1E1, EEF1G, EFCAB14, EFEMP1, EIF2B5, EIF2S1, EIF4EBP2, ELAC2, ELAPOR2, ELAVL2, ENOPH1, ENSA, ENTPD5, EP300, EPDR1, EPRS1, ERAL1, ERBB4, ERLEC1, ERP29, ERP44, ESAM, ETF1, ETNK1, EVI5, EXOSC2, EXOSC3, EXOSC9, FADS2, FAHD2A, FAHD2B, FAM120B, FAM13C, FAM234B, FAR1, FARSA, FARSB, FASTKD2, FASTKD5, FBLN1, FBXL2, FBXL4, FBXO3, FBXO42, FBXO44, FBXO45, FBXW5, FCSK, FDX1, FERMT2, FGD4, FGG, FIS1, FITM2, FKBP5, FKBP8, FKBP9, FMN1, FN3KRP, FOXRED1, FRYL, FXR2, G3BP2, GABBR1, GABBR2, GABRA2, GABRA3, GABRB1, GABRB3, GALNT7, GANAB, GAPDH, GATB, GBA1, GBE1, GBF1, GBP4, GCAT, GCSH, GDPD1, GDPD2, GFM1, GFM2, GGH, GGT1, GHITM, GJA1, GLDN, GLRA1, GLRA3, GLUD1, GLYR1, GM2A, GNE, GNG3, GNPAT, GNPTG, GOLGA2, GOLPH3L, GORASP2, GOSR1, GPHRA, GPR107, GPR37, GPR75-ASB3, GPS1, GRIA3, GRID1, GRIK3, GRIN1, GRIN2A, GRIN2B, GRK2, GRK3, GRN, GRPEL2, GRSF1, GSK3B, GSTK1, GSTM5, GSTP1, GTF3C3, GTPBP10, HACL1, HDGFL2, HDHD5, HERC4, HEXD, HID1, HLA-A, HLA-C, HM13, HMG20A, HMOX2, HNRNPM, HOMER2, HOOK3, HRH3, HSD17B10, HSD17B4, HSPA1B, HSPA8, HSPBP1, HTATSF1, HVCN1, HYAL2, HYCC1, HYOU1, IARS1, IDS, IFI27L2, IFT56, IGF1R, IGFBP2, IKBKG, IL1RAPL1, ILDR2, INTS2, ISCA1, ISOC1, IST1, JAM3, JPH3, KARS1, KATNA1, KBTBD6, KCNIP1, KCNIP4, KCTD6, KEAP1, KHK, KIAA0513, KIAA0930, KIF1C, KLC4, KLHL42, KLK6, KNDC1, KSR2, LAMA2, LAMA3, LAMP1, LAMP2, LARP4, LARP4B, LARP7, LARS1, LARS2, LAS1L, LBP, LDHB, LEMD2, LEMD3, LHFPL3, LIFR, LIG4, LIN7A, LIPA, LMF1, LMTK1, LMTK2, LMTK3, LNPEP, LONRF2, LPCAT1, LRCH2, LRG1, LRP1B, LRPPRC, LRRC1, LRRC47, LRRC49, LRRC59, LRRC7, LSG1, LSM12, LSS, LXN, LZTFL1, LZTS2, MAGI3, MAN2A1, MAN2B2, MANF, MAP2, MAP3K4, MAP4K2, MAP4K3, MAP4K5, MAPK3, MATK, MAVS, MBNL1, MCAT, MCFD2, MEGF10, MELTF, MGRN1, MIA2, MIA3, MICOS13, MICU1, MICU2, MIF4GD, MIGA1, MIGA2, MIPEP, MLLT11, MLST8, MMAB, MOCS2, MON1B, MORN4, MPI, MPZL1, MRC2, MRPL1, MRPL10, MRPL11, MRPL12, MRPL13, MRPL14, MRPL15, MRPL16, MRPL17, MRPL18, MRPL19, MRPL2, MRPL20, MRPL21, MRPL22, MRPL23, MRPL24, MRPL27, MRPL28, MRPL3, MRPL30, MRPL37, MRPL38, MRPL39, MRPL4, MRPL40, MRPL41, MRPL42, MRPL43, MRPL44, MRPL45, MRPL46, MRPL47, MRPL49, MRPL50, MRPL52, MRPL53, MRPL54, MRPL58, MRPL9, MRPS10, MRPS15, MRPS16, MRPS18A, MRPS18B, MRPS2, MRPS21, MRPS22, MRPS23, MRPS24, MRPS25, MRPS26, MRPS27, MRPS28, MRPS30, MRPS31, MRPS33, MRPS34, MRPS35, MRPS5, MRPS6, MRPS7, MRPS9, MSTO1, MT-ATP8, MT1G, MT1H, MT1X, MTAP, MTARC1, MTCH1, MTCL1, MTFMT, MTG1, MTHFD1L, MTMR3, MTO1, MTRF1L, MTUS2, MYDGF, MYH10, MYO18A, NAA16, NAAA, NACAD, NACC1, NAGLU, NAV2, NBAS, NCLN, NDUFAF1, NDUFAF3, NDUFAF4, NDUFAF7, NECAP2, NEO1, NEU1, NFX1, NIF3L1, NIPSNAP2, NIPSNAP3A, NISCH, NKIRAS1, NKIRAS2, NLGN3, NLN, NOCT, NOMO1, NOMO2, NOP9, NOTCH1, NOVA2, NPL, NR2C2AP, NRDC, NSMAF, NSUN4, NT5DC2, NUBP2, NUBPL, NUCB2, NUDC, NUDCD3, NUFIP2, NYAP2, OAT, OCIAD1, OGDH, OGDHL, OGFOD2, ORM1, ORMDL1, OS9, OSBPL3, OVCA2, OXA1L, P4HB, PABPC4, PAK4, PALM2AKAP2, PAQR8, PARK7, PC, PCBP3, PCDH19, PCDHGB2, PCYOX1L, PCYT2, PDIA5, PDK1, PDP2, PDSS2, PEF1, PEG10, PEX1, PEX2, PEX3, PFAS, PGRMC1, PHACTR3, PHF1, PHF3, PHYH, PID1, PIGM, PIGU, PIK3R1, PIK3R2, PIP5K1B, PIR, PISD, PJA2, PLCH1, PLD3, PLEK, PLOD1, PLOD3, PLPP3, PLSCR3, PMPCA, PMPCB, PNO1, PNPLA4, POLB, POLDIP2, POLR1C, POLRMT, PPA2, PPFIBP1, PPIE, PPIP5K1, PPP1R13B, PPP4C, PPP4R1, PPP4R4, PPT1, PPTC7, PREB, PRICKLE2, PRKAA1, PRKACA, PRKACB, PRKAR2B, PRMT5, PRMT9, PRORP, PRPF39, PRPS2, PRPSAP1, PRR18, PRRC2B, PRX, PSMA1, PSMA4, PSMC2, PSMC3, PSMC5, PSMD11, PSMD12, PSMD14, PSMD3, PSMD6, PSMD8, PSMG2, PTCD3, PTDSS1, PTDSS2, PTGES3, PTGIS, PTK2, PTN, PTPMT1, PTPN13, PTPRK, PTRH1, PTTG1IP, PUM2, PURG, PUS1, PVR, PYCR2, PYGL, PYROXD1, QDPR, QNG1, QSOX2, RAB21, RAB2B, RABL2A, RABL3, RALYL, RANBP9, RANGAP1, RAP1B, RAPH1, RARS1, RASSF2, RBKS, RBM45, RCAN2, RCC1L, RCN2, RDH11, RDX, REEP6, REL, RENBP, RET, RFC4, RFT1, RGS8, RHBDD2, RILPL1, RINT1, RIPK2, RNF130, RNF14, RNF157, RNLS, RPE, RPL13A, RPL18A, RPL22, RPL27, RPL32, RPL35, RPL7A, RPN2, RPP30, RPS13, RPS14, RPS16, RPS20, RPS25, RRM1, RRP12, RRP1B, RSPRY1, RTF1, RTL1, RTL8C, RTN4IP1, RUFY2, RWDD4, RXRA, SAA1, SAR1A, SARAF, SAT2, SCAPER, SCD5, SCFD2, SCRG1, SDC1, SDF2, SDHAF3, SDK2, SEC11C, SEC22A, SEC23IP, SEC24A, SEC24B, SEC61A2, SELENOP, SEMA6A, SEMA6D, SEPHS2, SEPTIN7, SERINC3, SERPINA3, SERPINE2, SERPINH1, SERPINI1, SEZ6L, SGSM3, SH3BGR, SHC1, SHOC2, SHROOM1, SIAE, SIGLEC8, SIL1, SIPA1L2, SKIC2, SLC10A4, SLC18A2, SLC1A1, SLC23A2, SLC24A4, SLC25A18, SLC25A32, SLC25A40, SLC27A3, SLC27A4, SLC2A6, SLC31A1, SLC35E1, SLC35F6, SLC38A2, SLC39A11, SLC39A7, SLC41A3, SLC44A2, SLC4A2, SLC5A3, SLC6A3, SLC7A6OS, SLIRP, SLITRK5, SMAD5, SMARCA4, SMG5, SMIM12, SMPD4, SMYD4, SNAPIN, SNX1, SNX10, SNX13, SNX14, SNX15, SNX18, SPATA20, SPATS2L, SPCS3, SPP1, SQOR, SRPRA, SRPRB, SRRM1, SSR1, SSR3, STARD3, STAU2, STK25, STMN4, STRAP, STT3B, STX18, STX4, STX5, SULT1A4, SUPT5H, SUPT6H, SYNE3, SYNGAP1, SZRD1, TAB3, TACC1, TACO1, TARS2, TASOR, TBC1D16, TBC1D9B, TBCEL, TCAF1, TCEAL2, TCF12, TDP1, TDP2, TECPR1, TEX2, TEX264, TH, THNSL1, THOC3, THUMPD3, TIMCC, TIMM22, TIMM44, TJAP1, TKT, TLCD1, TMCC3, TMED10, TMED2, TMED5, TMED7, TMEM109, TMEM132B, TMEM151A, TMEM165, TMEM175, TMEM70, TMF1, TMT1A, TMX2, TMX4, TNKS, TNPO2, TNRC6B, TOM1L2, TOMM20, TOMM22, TOMM34, TOR1AIP1, TPGS1, TPM3, TPP2, TPRKB, TRADD, TREX1, TRIM16, TRIM56, TRIP10, TRMT10C, TRMU, TRPV2, TRUB2, TSFM, TSLIG2, TSPAN33, TSPAN6, TSPYL1, TSPYL4, TTC19, TTC39A, TTC39B, TTC39C, TTLL1, TTLL7, TTYH1, TUB, TUBAL3, TUFM, TUSC3, TWF2, TXN2, TXNDC17, TXNDC5, TXNRD1, UBA3, UBAP2L, UBE2A, UBE2B, UBE2J1, UBL7, UBR2, UBR5, UBXN6, UBXN7, UCHL5, UNC5B, UNC80, UNK, UNKL, UPP1, UQCC1, UQCC2, URGCP, USP25, USP48, USP7, UTP4, UXT, VAC14, VARS1, VASN, VAV3, VEZT, VMP1, VPS13D, VPS45, VWA8, VXN, WAPL, WDFY2, WDR11, WDR26, WNK3, XPC, YEATS4, YIPF3, YIPF4, YIPF6, YME1L1, YPEL5, YTHDC2, YWHAQ, ZDHHC17, ZFYVE9, ZMYM3, ZMYND11, ZNF428, ZNF451, ZNRF1, ZW10

Column: mmc3.xlsx-Sheet1-M22
Caption: Supplemental Data S3
Genes (228): ABHD5, ABR, ACSF2, ADCY2, ADI1, ADPRS, AGAP3, AGFG1, ALDH2, ALKBH5, ALPL, ANP32E, APBB1, ARHGEF7, ATG101, ATG9A, ATP6V1C1, ATP6V1D, ATP6V1E1, ATP6V1G2, BACC1, BCKDHB, BRD4, CABLES1, CAMSAP1, CARNS1, CARS1, CCT2, CCT3, CCT4, CCT7, CCT8, CD2BP2, CD46, CDK16, CHDH, CHORDC1, CIRBP, CKAP5, CKMT2, COG3, COMMD2, CPQ, CPSF2, CPT2, CSPG4, CSTF3, CTDNEP1, CTDSPL, CTSH, CTSS, CUL3, CUL9, CYB5R3, CYP27A1, DAG1, DAZAP1, DCK, DCTD, DDX5, DIS3L2, DNAJA1, DNAJA2, DNAJA4, DNAJB1, DNMBP, DPH6, EHD1, EIF2A, ERICH5, ETNPPL, EXOSC6, EYA3, FGFR3, FKBP10, FKBP4, FLOT2, FSD1, GABARAPL1, GALK2, GCN1, GDA, GGT5, GIT1, GNL3, GNS, GOLGA1, GOLIM4, GSTCD, GSTM4, GSTZ1, HADHB, HMCES, HNRNPDL, HPF1, HPS5, HSPA4, HSPA8, HSPH1, HTRA1, IFT122, INPP5B, INTS11, IPO13, IRF2BPL, IVD, JAK2, JAKMIP3, KHDRBS1, KIF2A, KXD1, LIG3, LRP1, LSM3, LURAP1, MAP1A, MAP2K6, MAPK8IP1, MAPK8IP3, MARK3, MCF2L, MCTS1, METTL3, MIB1, MTPAP, MTREX, MYBBP1A, NEGR1, NELFA, NELFCD, NFIX, NHP2, NMI, NMRAL1, NSUN2, NT5E, NUDT16L1, OARD1, OGFOD3, OSBP, OSGEPL1, OSTC, PACC1, PAK3, PAPSS1, PARN, PCBP4, PCK2, PEDS1-UBE2V1, PFDN6, PFKL, PGPEP1, PIK3CB, PLOD2, PLRG1, PMS2, POGZ, POLR2B, POLR2C, POLR2H, POLR2J3, POLR2L, PPFIA4, PPM1G, PRPF19, PTPN11, PUF60, PUM3, RAB10, RABAC1, RASL12, RBM3, RCOR3, RHOBTB3, RHPN2, RMDN1, RPA3, RPAP1, RPRD1A, RPTOR, SARDH, SCARA3, SCD, SCYL1, SERGEF, SFXN5, SGCE, SGK2, SIN3A, SKIC3, SLC12A6, SLC27A1, SLC35B2, SLC35G2, SNX17, SPATA2, SPTAN1, SRGAP2, SRSF5, SUGT1, TANK, TAX1BP1, TESK2, TGFBRAP1, TIPRL, TMEM119, TMEM67, TMTC3, TRIM2, TRIM26, TSC22D1, TXNDC12, UBA7, UBE2F, UBE2G2, UBLCP1, UNG, UPF2, USP39, VANGL2, VCAM1, VIRMA, VTA1, WDR12, WDR36, XPO7, XRN2, ZFYVE1

Column: mmc3.xlsx-Sheet1-M23
Caption: Supplemental Data S3
Genes (191): ABTB3, ACTB, ADAR, AIMP1, ATG14, ATP11C, ATXN2, B3GAT3, BRIX1, BRPF1, BTD, CDC123, CDC42, CDKN2D, CELF2, CHCHD10, CHCHD2, CHM, CLEC16A, CMAS, CMC1, COA4, COMMD4, COPA, COPG1, COPS7B, CPT1A, CRYBG3, CTIF, CYB5R1, DDX6, DLC1, DNAJC2, DNM1, DOC2A, ECM1, EEA1, EEF2, EIF2AK2, EIF3A, EIF3B, EIF3C, EIF3D, EIF3E, EIF3H, EIF3I, EIF3K, EIF3L, EIF3M, EPHB3, ERGIC3, FAM120A, FARP2, FBXL17, FBXO21, FDFT1, FGFR1, FHIT, FKBP3, FLCN, FSCN1, GAS7, GFPT1, GLG1, GLT8D1, GMEB1, GOLGA4, GOLGB1, GPX4, HDLBP, HMGCS1, HNRNPH2, IFIT2, INTS3, ITGA2, KDM1A, KPNA1, LCMT1, LETMD1, LMAN2, LRFN1, LRRC57, LRRC8A, LRWD1, LYPLA2, MAN2C1, MCRIP1, MED24, MRTO4, MSI2, MT-ND5, MYADM, NACA, NAP1L4, NAXE, NCBP3, NDUFB2, NDUFB6, NEMF, NUCB1, OPCML, PA2G4, PARD3, PARP10, PCBP2, PDXDC1, PEAK1, PELP1, PGK1, PKM, POTEF, PPID, PPP1R14C, PPP1R3D, PPP1R3F, PRKCSH, PRKRA, PRRC1, PSMA3, PSMB5, PSMB7, PSPC1, RAC1, RACK1, RALA, RER1, RNMT, RPL10A, RPL11, RPL30, RPL38, RPL9, RPLP0, RPLP1, RPLP2, RPS10, RPS12, RPS15A, RPS19, RPS2, RPS21, RPS27L, RPS28, RPS3, RPS3A, RPS5, RPS7, RPS9, RPSA, SCO1, SCYL2, SDF2L1, SDF4, SDHB, SEC11A, SEC16A, SEC24C, SETD3, SH3KBP1, SIPA1L1, SLC25A33, SLIT3, SMG1, SMS, SNU13, SPOCK1, SRSF10, SRSF9, SSR4, STAU1, SUB1, SUGP2, TADA3, TBL2, TELO2, TM9SF3, TM9SF4, TMED4, TMEM222, TOX4, TPI1, TRAF2, TRIP12, TUBA1C, UNC13C, UNC5C, USP10, USP14, WDFY3, WDR20, WDR5

Column: mmc3.xlsx-Sheet1-M24
Caption: Supplemental Data S3
Genes (62): ALG1, AZU1, BOLA1, CD320, DAPK1, DHX38, FAU, GALNS, IMPA1, IPO5, IPO9, ISG15, KCNJ16, LARP6, LDHD, MAN2A2, MRPL34, MTHFD2, PCSK1, PPAT, PSME3, RAB7A, RPF2, RPL10, RPL13, RPL14, RPL15, RPL17-C18orf32, RPL18, RPL19, RPL21, RPL23, RPL23A, RPL24, RPL26, RPL27A, RPL28, RPL29, RPL3, RPL34, RPL35A, RPL36, RPL36A, RPL4, RPL5, RPL6, RPL7, RPL7A, RPL8, RPS11, RPS15, RPS18, RPS23, RPS24, RPS26, RPS4X, RPS6, RPS8, TBC1D15, TOMM7, TPST1, VAMP4

Column: mmc3.xlsx-Sheet1-M25
Caption: Supplemental Data S3
Genes (54): AARSD1, ARHGEF25, BUD31, CCDC85C, CDK17, CRADD, CRB2, DBR1, DDX41, DNAAF9, DYNC2I2, EARS2, ERCC2, EXOG, FAM50A, FASTKD1, GADD45GIP1, GCC1, HDAC6, KIF3C, MAPDA, MAPRE1, MROH1, MRPL48, NABP2, NCBP2AS2, NUDT8, OSBPL5, P4HTM, PDCL, PLD2, POLR1D, PPIL1, PPP2R1B, PTGFRN, R3HDM2, RADIL, RARS2, RIOK3, RNASEL, SNX29, SPG11, SSU72, STK38, SYNM, TANGO6, TMEM186, TRMT112, TRMT5, TRPM2, TRUB1, WDR35, WDSUB1, ZNF598

Column: mmc3.xlsx-Sheet1-M26
Caption: Supplemental Data S3
Genes (462): AAGAB, ABLIM3, ACADM, ACOX2, ACSL6, ACTN1, ADCK1, ADCYAP1R1, AFAP1L2, AFG2B, AGAP1, AGPS, AGTRAP, AK6, ALDH3B1, ALG13, ALG14, ANAPC7, ANKRD44, ANXA6, AP4E1, AP5S1, APC2, AQR, ARF3, ARG1, ARHGAP39, ASCC2, AZI2, BCAR3, BKGD, BLOC1S2, BLOC1S3, BLOC1S4, BOLA3, BOP1, BORCS8, BPHL, BRWD1, BTBD1, BTN2A1, BTN3A1, C1orf122, C5orf22, CA4, CAMK2G, CAND2, CANX, CCT6B, CD274, CDA, CDC42SE2, CDH4, CDH5, CDK11B, CDKAL1, CDS1, CEBPZOS, CEP104, CEP170, CERS1, CHAC2, CHAMP1, CHL1, CHURC1, CIBAR1, CLEC14A, CLYBL, CMPK2, COIL, COMMD3, COQ5, COQ9, COX15, COX4I2, CRIM1, CRYAB, CSDE1, CSNK1E, CSNK1G3, CTNND2, CTR9, CTSF, CTTNBP2NL, CTU2, CUEDC1, CUX1, CWF19L1, CXXC5, CYFIP1, DARS2, DCTN5, DDX60, DENND2B, DENND5A, DERL2, DHCR24, DLG1, DOLPP1, DPF2, DPH3, DPM3, DPY19L4, DSG1, DSP, DUSP26, DVL3, DYNC1H1, DYNC1I2, EBNA1BP2, EFCAB7, EFS, EIF1AD, EIF1AY, EIF2B1, EIF2B4, ELMOD2, ENO3, ENPP5, EPHA2, EPN2, ERAP1, EVA1B, FBLN1, FBXO27, FBXO31, FBXW8, FBXW9, FCHO1, FDXR, FGFR2, FLG2, FNIP1, FOXO1, G6PC3, GAA, GANC, GAS6, GCFC2, GDPGP1, GGA1, GGACT, GHDC, GIGYF1, GMPPB, GNB1L, GPATCH2, GPC6, GPKOW, GPN2, GPN3, GPX1, GRAMD1B, GRAMD4, GRM5, GSTM1, GUK1, GXYLT1, H1-10, H6PD, HAPLN1, HBG2, HEMK2, HIBADH, HIGD1A, HK2, HLA-A, HLA-B, HLA-C, HLA-DPB1, HMGCLL1, HPS1, HPS4, HSPA12B, HSPA5, HYKK, IDE, IFT25, IFT70A, INTS13, IRAG2, IRAK1, ITPRIP, IWS1, JCAD, JUP, KCNJ10, KDM1B, KIAA1549, KIF13B, KLC1, KLHDC9, KLHL32, KLHL36, KRT1, KRT10, KRT14, KRT16, KRT2, KRT5, KTN1, LEO1, LIMCH1, LMO7, LOC102724159, LRRC41, LRRC58, LSM14B, LY75, LZTR1, MAGED1, MAP2K3, MAPKAPK5, MASP1, MATN2, MB, MDC1, MDGA2, MED23, MESD, METTL17, MFAP3L, MFHAS1, MGAT5, MICOS10, MPG, MPRIP, MRFAP1, MRPS11, MRPS18C, MRRF, MSRB3, MTA3, MTARC2, MTIF2, MTIF3, MTMR14, MTMR6, MUL1, MXRA8, MYL6, MYORG, NAA10, NAA40, NAPRT, NAT10, NAXD, NDOR1, NDRG2, NDUFAF6, NEDD4, NFASC, NGFR, NLE1, NME7, NMRK1, NMT2, NOA1, NOL9, NOPCHAP1, NOS3, NOTCH2, NQO2, NRIP2, NT5C3B, NUDCD1, NUDT6, NUP43, OAS2, OBSCN, ODF2, ODR4, OGFR, OTUD7A, PAFAH1B1, PAFAH2, PANK2, PAPOLA, PCBD1, PCBP2, PCDHGC3, PCGF5, PCMTD1, PCNX3, PCTP, PDCL3, PDIA2, PDZD4, PEBP1, PELO, PEMT, PGAM1, PHF10, PHF14, PHKG2, PIEZO1, PIGG, PIGO, PIP4K2C, PITRM1, PLEKHH1, PLLP, PLPBP, PLS1, PNKP, POLR3C, PPA2, PPFIBP2, PPIL3, PPP1R3E, PPP4R3A, PPP6R2, PPT2, PRCP, PRODH, PRPF18, PRRC2A, PRRC2C, PSAP, PSEN1, PSMD13, PSMD7, PTPDC1, PTPN1, PTPRJ, PTPRU, PUSL1, PYROXD2, RAB3IP, RABEPK, RABGGTB, RABIF, RAPGEF1, RBM10, RBM4B, RELL2, RGMA, RIC1, RIF1, RLIG1, RNF121, RNF167, RNF31, RPS4Y1, RPS7, RUSC1, RUSC2, RWDD1, SCAF4, SCARB2, SCYL3, SEH1L, SEMA3C, SENP8, SHROOM4, SIGMAR1, SIK2, SIKE1, SIRAL2, SLC12A7, SLC1A2, SLC35E3, SLC45A1, SLC4A1AP, SLC6A11, SLITRK1, SMARCB1, SMG8, SMIM7, SMN1, SMOC1, SNRPD1, SNX21, SNX24, SOD2, SORCS3, SPIRE1, SQSTM1, SRGAP2, SRP19, SSPN, ST13, STX10, STXBP1, SUGCT, SUOX, SUPT4H1, SURF1, SURF4, SYBU, SYNDIG1, SYNPO, SYT9, TAF7, TBC1D19, TBC1D8B, TBCE, TERF2IP, TFE3, TFIP11, THBS4, THSD7A, TMCO4, TMED9, TMEM121B, TMEM128, TMEM134, TMEM167A, TMEM198, TMEM209, TMEM214, TMEM278, TMEM50B, TMEM62, TMLHE, TMTC1, TMUB2, TPRN, TPT1, TRAF4, TRMT11, TRNT1, TRPM3, TSEN15, TSLIG1, TST, TTC21B, TTF2, TUBGCP4, TUBGCP6, TVP23C, TYW5, UAP1L1, UBA1, UBAC2, UBE2D4, UBE2L5, UBE2O, UFD1, UGGT1, UQCC3, USP46, VARS2, VAT1, VPS25, VPS37C, WDR81, WDR91, WRAP73, WWC3, XPO6, XYLB, ZBTB7A, ZC3H15, ZC3H7B, ZCCHC24, ZCCHC8, ZFAND2B, ZFYVE16, ZFYVE26, ZHX2, ZSCAN18
